Gene lists read by software from the paper's tables and supplementary files (Rummagene). Names were converted to human gene symbols, whatever the organism studied; row order is not kept.

Genes (5): C5, C4A, C7, C6, C3
Column: nmc-57-159.nxml--Unnamed_0
Caption: surgeon A and B in θAP was 0.917. That value of θins was 0.949 (**Table 3**)  The agreement between surgeon A and BC3C4C5C6C7Total

Paper: PMC5409269
